Paper: PMC9746056
Gene lists read by software from the paper's tables and supplementary files (Rummagene). Names were converted to human gene symbols, whatever the organism studied; row order is not kept.

Column: CAS-113-4244-s007.docx-0-Gene_Symbol
Caption: , 23 , 24 , 25 The TaqMan primer/probes used are listed in Table **S2**  Table S2  Click here for additional data file
Genes (175): ACTB, AGER, AKT1, AKT2, AKT3, AMOT, AMOTL1, AMOTL2, AREG, ARHGDIA, ARHGEF7, AXIN1, AXIN2, BAMBI, BMP4, BMP7, BMPR1A, BMPR1B, BMPR2, BRAF, CDC42, CDH1, CDH2, CFL1, DHH, DLL4, EGF, EGFR, ERBB2, ERBB3, ERBB4, EREG, EZR, FAT1, FGF19, FGF2, FGFR4, FN1, GAPDH, GLI1, GLI2, GSK3B, GUSB, HDHD3, HHAT, HHIP, HMGB1, HPRT1, IGF1, IGF1R, IHH, ILK, ITGA4, ITGB1, ITGB2, ITGB3, JAG1, JAG2, JAK1, JAK2, JAK3, KDR, KRAS, LATS1, LATS2, LIMK1, LIMK2, LPAR1, MAP2K1, MAP2K2, MAP2K3, MAP2K4, MAP2K5, MAP2K6, MAP3K1, MAP3K2, MAP3K3, MAPK1, MAPK10, MAPK14, MAPK3, MAPK7, MAPK8, MAPK9, MCAM, MET, MMP1, MMP10, MMP11, MMP12, MMP13, MMP14, MMP2, MMP3, MMP7, MMP9, MOB1A, MOB1B, MSN, MST1, MTOR, MYH10, MYH9, MYLK, NFKB1, NFKB2, NODAL, NOTCH1, NRAS, NRG1, NRG2, NRG3, NRG4, PAK1, PAK4, PDK1, PFN1, PIAS1, PIAS3, PIK3CA, PRKCA, PRKCB, PTCH1, PTCH2, PTEN, PTK2, PTK2B, PXN, RAC1, RAC2, RAF1, RASA1, RDX, RHOA, RHOB, RHOC, RND3, ROCK1, ROCK2, S100P, SAV1, SDC2, SHH, SMAD1, SMAD2, SMAD3, SMAD4, SMAD5, SMAD7, SMO, SMURF1, SNAI2, SOCS1, SOCS3, STAT3, STK3, TCF20, TEAD1, TEAD2, TEAD3, TEAD4, TGFA, TGFB1, TGFBI, TGFBR1, TGFBR2, TIMP1, TIMP2, TIMP3, TIMP4, TLN1, VASP, VCL, VEGFA, YAP1
